Source: Rummagene, which extracts columns of genes from supplementary tables. Genes are given as human symbols even where the study used another organism, and not in the table's order.

Genes (13): PROKR2 FGF8 TAC3 SPRY4 CHD7 SEMA3A GNRHR PROK2 WDR11 TACR3 KISS1R HS6ST1 FGFR1
Column: Table2.docx-0-Socio-demographic_data_of_the_Household

Paper: PMC11554609
